Gene lists read by software from the paper's tables and supplementary files (Rummagene). Names were converted to human gene symbols, whatever the organism studied; row order is not kept.

Genes (33): MACROH2A1, FAM133B, TNRC6B, TET3, RP2, TRIM39, HABP4, REEP3, TIAM1, METAP1, ICA1L, LIN28A, ST6GAL1, RCOR3, EZH1, PTPRT, PHC3, LDLR, RBFOX2, SS18, STARD13, PLPPR4, UNC50, AGFG1, SPTBN1, TSC22D3, PRPF19, TSPAN5, RARA, RNF125, SP1, SCN1A, NRP2
Column: NIHMS323367-supplement-9.xls-miRNA_target-X186
Caption: more positive siRNAs (confirmed hits); Green, genes with <2 positive siRNAs. See Supplementary Tables 2–**8**

Genes (33): RFLNB, RCC2, RNF141, ST3GAL3, TOMM70, PHF8, USP33, TSPAN9, TLK2, TFPI2, PUM1, HSPA8, HAS2, TTPAL, SPRY2, LIN28B, RETREG1, MEX3A, CILK1, RFX2, STK39, HAS3, SCN1B, LRP12, SULT4A1, TRPS1, LIMD2, RFX1, RSPO2, SPTY2D1, PSMA4, NXF1, RARB
Column: NIHMS323367-supplement-9.xls-miRNA_target-X187
Caption: more positive siRNAs (confirmed hits); Green, genes with <2 positive siRNAs. See Supplementary Tables 2–**8**

Genes (33): SRPK2, RPS6KA3, KMT5B, PTPRB, TBX4, RTL9, IDS, SRP72, SACS, LNPEP, RFX6, TRAF7, UST, PUM2, MFAP3L, PIGA, LIN7C, HECA, TGFA, RICTOR, UBE2J1, TMEM50B, TSPYL5, TWF1, ONECUT2, DNAJC27, ALKAL2, LRP6, IER3IP1, STARD7, DENND6A, HDAC4, SCN2A
Column: NIHMS323367-supplement-9.xls-miRNA_target-X188
Caption: more positive siRNAs (confirmed hits); Green, genes with <2 positive siRNAs. See Supplementary Tables 2–**8**

Genes (32): SYT9, UBAP1, UTRN, LRRC8D, QSER1, FAM171A1, TNFRSF1B, PABIR2, HELZ, PXDN, TSC1, LMAN1, SCHIP1, TEF, OSBPL10, RBM23, TBC1D8, TGIF1, TUBA8, RMND5A, SCRT1, SS18, PLAGL2, UBL3, RHEB, IER5, SACM1L, HIF1A, MFN2, ST8SIA2, RFX7, IGF1
Column: NIHMS323367-supplement-9.xls-miRNA_target-X189
Caption: more positive siRNAs (confirmed hits); Green, genes with <2 positive siRNAs. See Supplementary Tables 2–**8**

Genes (32): IGF2BP1, TWF1, STK38L, IGF2R, TACC1, TEAD1, LYPLA2, SCN2B, RGL1, SLC71A2, SERBP1, LPAR4, RAPH1, OTX2, LPP, RAP1GDS1, RCOR1, AMER1, FAM174A, SCD, VAMP2, RNF185, HMGA2, TSC22D3, UBR3, PLD3, TNRC6B, STK24, RNF38, TIMM17B, UBE2Z, TIPRL
Column: NIHMS323367-supplement-9.xls-miRNA_target-X190
Caption: more positive siRNAs (confirmed hits); Green, genes with <2 positive siRNAs. See Supplementary Tables 2–**8**

Genes (33): SDF2L1, HMGB3, LPL, TMCC3, SYP, TP53, FAF2, IGFBP5, STK35, RNF44, TLK2, LZTS2, TFAP2E, RGS2, BLOC1S6, VAPA, PAIP2B, SETD7, CSRNP2, HIP1, SEC61A1, SLF2, UCP2, MAB21L2, TBC1D22B, RARA, RBM25, TSPYL5, MIER3, RIMS1, UBN1, LPGAT1, IGSF3
Column: NIHMS323367-supplement-9.xls-miRNA_target-X191
Caption: more positive siRNAs (confirmed hits); Green, genes with <2 positive siRNAs. See Supplementary Tables 2–**8**

Genes (34): VDAC2, PPIP5K2, RBM47, TWF1, RPH3AL, FAM133B, SCAF11, UMOD, MINK1, HPS5, FAM53B, LRP1, NEMP1, PLEKHH1, SENP7, SYT1, MADD, IP6K1, SEL1L, ARK2C, RASSF5, RIMS2, TBC1D4, STK38L, MAF, IL1RAP, VASP, ROBO1, TMED7, PAPPA, UGGT2, LRCH2, TMEM123, TP53INP1
Column: NIHMS323367-supplement-9.xls-miRNA_target-X192
Caption: more positive siRNAs (confirmed hits); Green, genes with <2 positive siRNAs. See Supplementary Tables 2–**8**

Genes (34): RNF144A, UBE2D3, XYLT1, LRIG1, VAT1, VASH1, RET, MAGOHB, SERAC1, TCF4, RETREG2, IKZF2, TBX15, SHANK2, TMEM161B, ANO4, TRIM67, RUNX1, HMGCS1, PLXNA4, SEMA3C, ROBO2, RNF169, MKRN1, RBM47, LRRC19, TLCD3A, PDE3A, ING1, TMEM87A, ICMT, USP42, SUZ12, MAN1A2
Column: NIHMS323367-supplement-9.xls-miRNA_target-X193
Caption: more positive siRNAs (confirmed hits); Green, genes with <2 positive siRNAs. See Supplementary Tables 2–**8**

Genes (33): GAREM1, PDE3B, SCARB2, RFX7, VAMP1, INHBB, SHROOM2, LRRC4, RET, FHIP2A, IGF2BP1, ZFHX4, TMEM168, RNF44, HMGN3, ROCK1, TRUB2, TMBIM6, LRP12, TRAF3, VASN, VEGFA, INTS6, SCAF11, SYT1, RNF152, KMT2A, TRDMT1, MAP1A, PNKD, SEMA4C, ULK1, TEAD3
Column: NIHMS323367-supplement-9.xls-miRNA_target-X194
Caption: more positive siRNAs (confirmed hits); Green, genes with <2 positive siRNAs. See Supplementary Tables 2–**8**

Genes (32): TVP23B, UNC5A, SCN9A, FAM76B, ZFP64, RIOK3, KMT2C, RICTOR, TLL1, TRAK2, VAMP8, TMEM198, PDGFRA, MAPK1, INO80, MAP1B, TFAP4, SHPRH, LRP2, POLR3D, VAV2, SENP7, TRIM63, JAG2, JPT1, TTC9, RNF166, SLC12A6, VEZF1, TACC1, IP6K1, LRRTM3
Column: NIHMS323367-supplement-9.xls-miRNA_target-X195
Caption: more positive siRNAs (confirmed hits); Green, genes with <2 positive siRNAs. See Supplementary Tables 2–**8**

Genes (33): SIRT5, VRK3, VGLL4, SLC19A2, RMND5A, PLPP6, INSIG1, MAPT, ZFX, TM9SF4, MAP2K7, TRIO, VIM, SEMA6A, RRBP1, VCP, HNF4G, LRRK2, LSM14A, MLLT6, TUB, FAM81A, RSBN1L, KDM7A, TFDP1, TSHZ3, TMEM219, IL1RAP, MTFR1L, RUNX2, PDK1, RIMS3, TAF4
Column: NIHMS323367-supplement-9.xls-miRNA_target-X196
Caption: more positive siRNAs (confirmed hits); Green, genes with <2 positive siRNAs. See Supplementary Tables 2–**8**

Genes (33): KDM4A, MAP3K1, TMEM86A, HOXC13, ITGA4, TSPAN12, TMEM163, SBK1, LSM2, MMP24, VPS45, TYRO3, LRRTM2, VPS4A, CEP41, TLE4, SINHCAF, SLC24A3, SCRT1, MBNL1, VPS39, RPGRIP1L, VTI1A, SCML2, RIMS4, PPP1R12B, FAR1, SETX, TAL1, ZIC4, PDPK1, IL25, SLC12A2
Column: NIHMS323367-supplement-9.xls-miRNA_target-X197
Caption: more positive siRNAs (confirmed hits); Green, genes with <2 positive siRNAs. See Supplementary Tables 2–**8**

Genes (33): USP37, MAP3K3, SCAMP1, FASN, SCUBE3, DCAF5, ZMYM3, TP53INP1, LSM7, WARS2, WBP2, TULP4, MBOAT1, IL17RD, PPP1R16B, UBE2E3, FBXO10, TSPYL4, KANK1, SLC23A2, TRAM2, WDTC1, INO80, PEAK1, ITPK1, SCARB2, MNT, LY75, ARK2C, SERBP1, TANC2, PGAP1, SLC6A17
Column: NIHMS323367-supplement-9.xls-miRNA_target-X198
Caption: more positive siRNAs (confirmed hits); Green, genes with <2 positive siRNAs. See Supplementary Tables 2–**8**

Genes (34): TWF1, MRPS25, INTS6, SCFD1, USP46, SERF2, UBAP2, ZNF148, SERPINE1, YAF2, STRADA, TAB3, ITPR1, PRKAB2, SCN2A, FAT3, TBC1D13, RNF19B, MBOAT2, DCAF10, DCAF12, FBXO27, SLC6A6, SLC26A7, SH3GLB1, PITPNM2, LCLAT1, IMPDH1, KATNAL1, WDR6, SDCBP, TRAPPC6B, UBE2H, TRIM46
Column: NIHMS323367-supplement-9.xls-miRNA_target-X199
Caption: more positive siRNAs (confirmed hits); Green, genes with <2 positive siRNAs. See Supplementary Tables 2–**8**

Genes (32): UBE2D3, WNT3A, FBXO38, PLAA, IQSEC1, TBC1D22B, PRSS22, FAT4, RNF220, KBTBD6, SCAF11, WNK1, VASH1, SMPD3, TSC22D3, UBE2J1, SMC1A, YWHAZ, INSIG1, JAKMIP1, UBXN4, SIRT1, SESN2, MAP7, MACF1, MSL1, ZBTB18, SEC62, MAML1, WSCD2, SUN1, SLC25A53
Column: NIHMS323367-supplement-9.xls-miRNA_target-X200
Caption: more positive siRNAs (confirmed hits); Green, genes with <2 positive siRNAs. See Supplementary Tables 2–**8**

Genes (32): VAMP2, SFPQ, PPP4R3A, SERPINE1, ISL1, ZNF280C, MEGF10, UVRAG, SIX2, PTPRU, KBTBD8, FCHO2, IRF1, TSKU, SEMA3A, MAP1B, WARS2, SNX27, JARID2, PLAG1, SGMS1, WNT4, USP24, YPEL2, MTERF4, ZBTB20, TBC1D9B, MAF, UBE2R2, FBXO10, WTAP, SH2B3
Column: NIHMS323367-supplement-9.xls-miRNA_target-X201
Caption: more positive siRNAs (confirmed hits); Green, genes with <2 positive siRNAs. See Supplementary Tables 2–**8**

Genes (32): ZBTB39, KCMF1, SETD3, MAP3K12, RAB11FIP4, FCHSD2, ZNF451, PEAK1, PLEKHH1, SIAH1, SLAIN1, WWC2, UBE2W, WDR20, SH3TC2, WASF1, MLEC, YTHDC1, FBXO17, IRF2BP2, ZBTB6, MTF1, RPS6KA3, TTYH3, USP6NL, MAP7, METAP1, AFG2A, ITGB1, VPS4B, MBNL1, SEMA6A
Column: NIHMS323367-supplement-9.xls-miRNA_target-X202
Caption: more positive siRNAs (confirmed hits); Green, genes with <2 positive siRNAs. See Supplementary Tables 2–**8**

Genes (32): RAB15, RYBP, WDFY3, SHROOM4, VAPA, WNT5A, ITCH, SPSB1, PLEKHH2, TMX1, KCNQ4, UBTD1, MAPK1, ZBTB41, CEP43, MFAP3L, YWHAH, TCF4, SELENON, SETD5, ZIC4, SLC10A7, ZNF609, MDGA1, SIX4, SIK2, VPS54, MTMR3, XKRX, SIRT1, MAP3K14, FBXO21
Column: NIHMS323367-supplement-9.xls-miRNA_target-X203
Caption: more positive siRNAs (confirmed hits); Green, genes with <2 positive siRNAs. See Supplementary Tables 2–**8**

Genes (32): SIAH1, ZBTB34, SKP1, ATG14, SOCS6, FBXO27, VRK3, MAPK1, UBE2G1, KDM5B, XPO1, TET2, USP37, SAMD12, SKI, ITFG1, KCTD15, MYCN, MATN2, WRNIP1, MMP14, SESTD1, PEAK1, ZMAT3, SPTLC1, MEGF10, RAB22A, WNT5B, ZIC1, SLC26A9, PLK2, WDR82
Column: NIHMS323367-supplement-9.xls-miRNA_target-X204
Caption: more positive siRNAs (confirmed hits); Green, genes with <2 positive siRNAs. See Supplementary Tables 2–**8**

Genes (32): MLEC, MGA, POM121, SLC24A3, SCRT2, XK, SPTLC2, ZNF212, RAB40C, MYO1D, UBFD1, THAP11, SIRT1, FERMT2, ZBTB39, MBD4, MOSPD1, SFRP1, XPR1, KDM5C, CCSER2, SOX11, SLC25A32, USP45, SIDT2, YES1, WDTC1, ZNF148, SLC31A1, WASF3, MBNL1, JAK1
Column: NIHMS323367-supplement-9.xls-miRNA_target-X205
Caption: more positive siRNAs (confirmed hits); Green, genes with <2 positive siRNAs. See Supplementary Tables 2–**8**

Genes (31): SDC2, SLC5A3, WIPF2, JAZF1, MSI1, METTL8, ZNF445, YWHAE, SRPK1, RALB, SLC4A8, ZNF24, SIX4, WWC2, MYT1L, MBNL1, SLC25A44, ZC3H12B, XRN1, SIM2, UVRAG, FAF2, ZBTB34, SGTB, JARID2, SPATS2, MGAT1, TMEFF1, POM121C, KIAA1217, FGF7
Column: NIHMS323367-supplement-9.xls-miRNA_target-X206
Caption: more positive siRNAs (confirmed hits); Green, genes with <2 positive siRNAs. See Supplementary Tables 2–**8**

Genes (31): SPRY3, YIPF4, SLC5A7, SLC30A6, SULT1C2, NAPEPLD, FGFR1, SLC1A2, MIER1, ZNF516, JCAD, ZNF609, MIER3, SEC14L1, TMEM132E, ZNF106, YWHAQ, SIPA1L2, ZBTB38, WNK3, MSL2, ZC3H12C, UCK2, SLC9A8, TRAPPC8, POU2F3, MBNL2, RASL10B, SLC2A3, KDM6B, VANGL2
Column: NIHMS323367-supplement-9.xls-miRNA_target-X207
Caption: more positive siRNAs (confirmed hits); Green, genes with <2 positive siRNAs. See Supplementary Tables 2–**8**

Genes (32): ZNF580, MLH3, ZFYVE9, SLITRK6, JOSD1, AJUBA, SLC25A34, MTF1, SRGAP3, SIRT1, TMEM64, YWHAZ, RDH10, SRRM4, XIAP, SLC30A7, RELCH, PLPP3, ZC3H7B, MDFIC, NCOA3, SLC5A3, FIGNL2, WIPF2, ZCCHC2, SEMA5A, ZBTB40, SLITRK3, BLTP3A, FLOT1, MRTFB, SYT10
Column: NIHMS323367-supplement-9.xls-miRNA_target-X208
Caption: more positive siRNAs (confirmed hits); Green, genes with <2 positive siRNAs. See Supplementary Tables 2–**8**

Genes (32): SEMA6A, ZCCHC14, ZIC3, XYLT1, ZDHHC3, ZMYM4, WIZ, ZZZ3, SLAIN2, SS18, VAT1, MLLT10, MTF2, ZDHHC5, KIF13A, KAT2B, TNPO3, TFAP2A, SLC7A11, MMP15, KCNIP2, KLF12, SMC1A, SMAD7, SLC35B4, NHLH2, MDM4, PPARA, FLOT2, RFX6, SLC39A1, FKBP1A
Column: NIHMS323367-supplement-9.xls-miRNA_target-X209
Caption: more positive siRNAs (confirmed hits); Green, genes with <2 positive siRNAs. See Supplementary Tables 2–**8**

Genes (31): FKBP5, ZHX3, RGS16, MTMR10, MMP16, RUBCN, SMG7, SNTA1, SMAD2, ZEB2, SLC7A14, ZBTB47, YWHAG, KLF3, TPD52L2, SLC35D3, PPM1H, KCNJ12, SSR1, SLC16A7, ZMYM4, TGFBR2, NHLRC3, SENP1, ZNF618, ZCCHC24, MLXIP, KIT, DCAF10, FLRT3, MECP2
Column: NIHMS323367-supplement-9.xls-miRNA_target-X210
Caption: more positive siRNAs (confirmed hits); Green, genes with <2 positive siRNAs. See Supplementary Tables 2–**8**

Genes (30): MTMR12, ZNF652, SLC1A1, SNAPIN, PRELID3B, ZNF740, ZKSCAN1, TRIM67, KLF4, ZBTB2, SLC5A11, ZEB2, PPME1, RIOK3, ERI1, SERBP1, KCNMA1, ZFHX3, KLF13, MMAB, WIPI2, STAC2, ZBTB7A, BICRAL, SNX30, MPP3, SNTB2, FMNL2, NLGN2, MED12L
Column: NIHMS323367-supplement-9.xls-miRNA_target-X211
Caption: more positive siRNAs (confirmed hits); Green, genes with <2 positive siRNAs. See Supplementary Tables 2–**8**

Genes (27): TUB, MEF2A, SMU1, KLHL14, KLHDC8A, XIAP, SNX18, SPIN1, MOB4, ZNF449, TMEM183A, FMR1, SERP1, SNN, ZER1, RNF5, MTMR9, KCTD15, ZC3H12B, ZFHX4, SLC5A3, STK40, PRDM16, SLC23A2, TMEM131L, MRFAP1, NPAS3
Column: NIHMS323367-supplement-9.xls-miRNA_target-X212
Caption: more positive siRNAs (confirmed hits); Green, genes with <2 positive siRNAs. See Supplementary Tables 2–**8**

Genes (26): ZC3H7B, MTHFD2, KCTD20, NPM1, ZDHHC17, STX1B, ZEB1, SS18L1, SFMBT2, SLC6A6, ZNF217, SOCS4, KRAS, TMX1, PRICKLE2, CNEP1R1, FLT3, FNBP1, MEF2D, RNF7, SNPH, MTX3, KLHL20, MPP7, JCAD, SLC25A3
Column: NIHMS323367-supplement-9.xls-miRNA_target-X213
Caption: more positive siRNAs (confirmed hits); Green, genes with <2 positive siRNAs. See Supplementary Tables 2–**8**

Genes (23): SMAD2, SLC6A17, MYH10, SNX27, MEMO1, RPS6KA3, STXBP5L, ERP44, ZFYVE1, SIK2, FNIP2, MPPED2, NR2C2, PRKX, MTPN, TAF9B, NHSL3, SFRP2, CDC50B, LAMC1, CAPN15, ZNF423, ZFHX4
Column: NIHMS323367-supplement-9.xls-miRNA_target-X214
Caption: more positive siRNAs (confirmed hits); Green, genes with <2 positive siRNAs. See Supplementary Tables 2–**8**

Genes (26): MRPL19, ZNF449, FOSL2, TMEM35A, SULF1, TXNDC5, SNAP91, KIF26B, NR2E1, SNX24, ZFP14, TBC1D1, SMARCA5, MIB1, ZNF618, ZNF516, CERS6, GARRE1, LDLR, SOX11, MYO10, SP1, RPUSD3, SCAF11, NAALADL2, FOXO1
Column: NIHMS323367-supplement-9.xls-miRNA_target-X215
Caption: more positive siRNAs (confirmed hits); Green, genes with <2 positive siRNAs. See Supplementary Tables 2–**8**

Genes (23): SNX30, SUZ12, TXNIP, TBC1D9, SPIN1, ZFP2, MRPL49, SOCS3, NCALD, LATS2, ZNF76, KIF3B, LIMD2, RRP1B, MICAL3, FPGS, NR4A2, TMF1, NAP1L1, NCS1, MAU2, SGCD, SP3
Column: NIHMS323367-supplement-9.xls-miRNA_target-X216
Caption: more positive siRNAs (confirmed hits); Green, genes with <2 positive siRNAs. See Supplementary Tables 2–**8**

Genes (25): MID1IP1, MRPS25, ZNF292, RSPO2, SGCZ, FRS2, NR4A3, TFDP1, LMTK2, LEPR, KIF5A, PRRG1, SNRK, SOCS6, SPTY2D1, SPOCK1, SOBP, SYT1, MINAR1, NEO1, UBE2E2, FRAS1, NAPB, ZNRF3, TPRG1
Column: NIHMS323367-supplement-9.xls-miRNA_target-X217
Caption: more positive siRNAs (confirmed hits); Green, genes with <2 positive siRNAs. See Supplementary Tables 2–**8**

Genes (25): FRYL, SON, KLF10, SNX27, SORCS3, PTCH1, SSR1, LFNG, TGIF2, SRPK2, SIAH2, CEMIP, NFAT5, UBE2K, NTN4, ZSWIM4, TGFA, MIER1, LNPEP, TRIM67, ZNF423, MSL1, FRMD4B, RUFY3, NCAPG
Column: NIHMS323367-supplement-9.xls-miRNA_target-X218
Caption: more positive siRNAs (confirmed hits); Green, genes with <2 positive siRNAs. See Supplementary Tables 2–**8**

Genes (23): TULP4, FRS2, SLC12A2, SOX11, NIPBL, PTGFRN, ODF2, SP4, KLF12, LHFPL6, SSR1, THRB, SAMD12, FSD1, ULK1, NCKAP5L, ATL1, STAMBP, ZNF579, MINK1, NCOR2, NEMP1, MSN
Column: NIHMS323367-supplement-9.xls-miRNA_target-X219
Caption: more positive siRNAs (confirmed hits); Green, genes with <2 positive siRNAs. See Supplementary Tables 2–**8**

Genes (23): SCN5A, USF3, KLF3, TNRC6B, UPF1, SPARC, MSRB3, NDRG1, FSD1L, STK38L, SLC1A2, LRCH2, TMEM132B, MRTFB, LIN7B, ZNF652, FURIN, UBE2R2, SPRED2, NLK, PXN, SPHKAP, OPCML
Column: NIHMS323367-supplement-9.xls-miRNA_target-X220
Caption: more positive siRNAs (confirmed hits); Green, genes with <2 positive siRNAs. See Supplementary Tables 2–**8**

Genes (24): KLHL12, ZNF655, STMN4, RAB11FIP1, SPTLC2, KIF3B, NEBL, SLC35F1, SCRT2, SPOPL, ORMDL3, PIP4P2, NAB2, LMO7, SPRYD3, NMT2, UST, MLLT6, FSTL1, TNS3, G0S2, SULF1, LRIG1, UNC45B
Column: NIHMS323367-supplement-9.xls-miRNA_target-X221
Caption: more positive siRNAs (confirmed hits); Green, genes with <2 positive siRNAs. See Supplementary Tables 2–**8**

Genes (22): OSBPL5, TOB2, MON2, SRC, UPF1, FSTL5, NFASC, SRGAP3, KIRREL1, SCUBE3, NOL4, SLC39A1, RAB20, TRIM3, VANGL1, SUFU, LRP2, SYNJ1, KLHL20, GABARAPL1, ZNF697, NAP1L1
Column: NIHMS323367-supplement-9.xls-miRNA_target-X222
Caption: more positive siRNAs (confirmed hits); Green, genes with <2 positive siRNAs. See Supplementary Tables 2–**8**

Genes (23): NFIB, STIM2, RALGPS1, TOX, NAA15, VEGFA, OSTM1, LRP4, SRP72, GABPA, NOL8, SYT1, SLC6A1, MPHOSPH9, VPS4B, SV2C, FURIN, SEC31B, ZNRF3, TRIM67, SS18L1, KLHL28, KLF4
Column: NIHMS323367-supplement-9.xls-miRNA_target-X223
Caption: more positive siRNAs (confirmed hits); Green, genes with <2 positive siRNAs. See Supplementary Tables 2–**8**

Genes (24): KPNA2, RALYL, TRIM2, VGLL3, LRP6, SYNGAP1, DCAF7, TRMT6, FXR1, ZYG11B, NPTN, STK35, GABRE, NAV2, KLHDC3, SGCD, NLGN2, OXR1, ST3GAL3, SLC6A17, LPAR1, SYT4, ST8SIA4, MPPED2
Column: NIHMS323367-supplement-9.xls-miRNA_target-X224
Caption: more positive siRNAs (confirmed hits); Green, genes with <2 positive siRNAs. See Supplementary Tables 2–**8**

Genes (21): TADA1, NOTCH2, SLC16A14, MTMR10, KLHL25, XPR1, VPS26B, SLITRK6, FXR2, NCOA1, RET, KPNA3, LRRTM2, ST3GAL5, P2RX4, LPIN1, NPTXR, TRPS1, TAF4, GALNT1, STXBP1
Column: NIHMS323367-supplement-9.xls-miRNA_target-X225
Caption: more positive siRNAs (confirmed hits); Green, genes with <2 positive siRNAs. See Supplementary Tables 2–**8**

Genes (23): RGS1, SLC25A24, NR4A3, SUPT3H, TBK1, KRT81, TSC1, FZD4, KLHL8, NDFIP1, PAK5, STAT5B, LCLAT1, LRP4, SMCHD1, GALNT7, SUDS3, NPTX1, ZC3H12B, UBE2H, WIPF1, MTMR12, TAF4B
Column: NIHMS323367-supplement-9.xls-miRNA_target-X226
Caption: more positive siRNAs (confirmed hits); Green, genes with <2 positive siRNAs. See Supplementary Tables 2–**8**

Genes (23): SLC25A27, SYNC, SYN2, NUFIP2, SMPD3, STX16, TEAD1, UBE3C, MTMR6, WIPI2, NR2E1, DROSHA, GATA4, TBL1XR1, PALLD, AFG1L, LYSMD2, ZC3H12C, LRRC8A, TTBK1, G3BP1, NEDD4, KLHL9
Column: NIHMS323367-supplement-9.xls-miRNA_target-X227
Caption: more positive siRNAs (confirmed hits); Green, genes with <2 positive siRNAs. See Supplementary Tables 2–**8**

Genes (23): LRRTM3, NTNG1, LAPTM4A, WNK3, LYSMD3, TGIF2, RNF139, TWIST1, ZNF24, STXBP1, G3BP2, SLC30A7, SRCIN1, TACC1, UGP2, PAPOLB, TBC1D9B, NF1, TET3, GATAD2A, MXD1, ONECUT2, L3MBTL4
Column: NIHMS323367-supplement-9.xls-miRNA_target-X228
Caption: more positive siRNAs (confirmed hits); Green, genes with <2 positive siRNAs. See Supplementary Tables 2–**8**

Genes (23): GALNT10, NGDN, TIGD5, M6PR, GCC2, SUPT6H, MYBL1, TEX2, TXLNB, OSBPL3, TAOK1, PBX3, LASP1, LAMC2, LY75, WNT5A, SOCS6, ZNF385A, WNT7A, SLC31A1, NUS1, RNF144A, TCF4
Column: NIHMS323367-supplement-9.xls-miRNA_target-X229
Caption: more positive siRNAs (confirmed hits); Green, genes with <2 positive siRNAs. See Supplementary Tables 2–**8**

Genes (23): SOCS7, MYT1L, OGDHL, GGA3, SLC45A4, MAFB, LYPLA2, THRB, PCBP3, ZNF618, UBE3A, GALNT12, WWC3, WSB1, TLK1, NIPBL, RNF182, LARP4B, LDLR, SYT4, TBC1D15, OSBPL8, TMSB4X
Column: NIHMS323367-supplement-9.xls-miRNA_target-X230
Caption: more positive siRNAs (confirmed hits); Green, genes with <2 positive siRNAs. See Supplementary Tables 2–**8**

Genes (21): TMEM168, ONECUT2, PCDH7, GIGYF1, SOST, LYSMD3, LASP1, PACS2, LDLRAD3, RNF38, NKTR, GALNT9, TAF12, SLC4A4, ZNF652, NCKAP5, UNC13C, XIAP, TLL2, MAFG, YTHDC1
Column: NIHMS323367-supplement-9.xls-miRNA_target-X231
Caption: more positive siRNAs (confirmed hits); Green, genes with <2 positive siRNAs. See Supplementary Tables 2–**8**

Genes (22): SLC5A6, TET1, GIT1, MAFG, YY1, PCGF5, LHX6, TNFRSF1B, VAV3, GAPVD1, PEDS1, MAML1, OPCML, TNPO1, NLGN1, RNGTT, ZBTB34, LCORL, NBEA, SOX5, TET3, PAK4
Column: NIHMS323367-supplement-9.xls-miRNA_target-X232
Caption: more positive siRNAs (confirmed hits); Green, genes with <2 positive siRNAs. See Supplementary Tables 2–**8**

Genes (20): NME4, SP1, VAX1, GATAD2B, TFAP2A, MAP3K5, GLS2, NCKIPSD, LDLRAP1, LHX8, DRAM2, TNRC6B, PDCD4, PAK5, MAP3K20, SLC6A1, TET3, ZBTB38, MAML3, OPTN
Column: NIHMS323367-supplement-9.xls-miRNA_target-X233
Caption: more positive siRNAs (confirmed hits); Green, genes with <2 positive siRNAs. See Supplementary Tables 2–**8**

Genes (22): TMEM9, GLUD1, OSBPL3, VCPIP1, SLC8A2, TFRC, TOX3, MAP1B, LIMK1, TIA1, NEUROD1, SPRED1, ZBTB4, RTL6, PDLIM5, ZBTB39, MAP4K3, TENT4B, GDAP1L1, NOLC1, TRPS1, RUNDC3A
Column: NIHMS323367-supplement-9.xls-miRNA_target-X234
Caption: more positive siRNAs (confirmed hits); Green, genes with <2 positive siRNAs. See Supplementary Tables 2–**8**

Genes (22): NEUROG1, RUVBL2, ZC3H18, PFKP, TRIM2, TMEM170B, GFPT2, TXNIP, SRP72, NPAS2, TMEM97, LMO3, ZC3H6, TM9SF4, LGI2, SMAD2, WNK1, GOLGA4, PAWR, MAP3K12, OTUD3, MAP4K4
Column: NIHMS323367-supplement-9.xls-miRNA_target-X235
Caption: more positive siRNAs (confirmed hits); Green, genes with <2 positive siRNAs. See Supplementary Tables 2–**8**

Genes (21): PBX3, YTHDC1, SMAP2, GGA2, PFN2, TNPO1, ZC3H6, TNPO2, UBE2D1, SSR1, SAMD10, TRPS1, OTUD4, LIF, NFIB, TNKS2, MAP3K14, MAPK1IP1L, NPHP1, GOLT1B, ZDHHC1
Column: NIHMS323367-supplement-9.xls-miRNA_target-X236
Caption: more positive siRNAs (confirmed hits); Green, genes with <2 positive siRNAs. See Supplementary Tables 2–**8**

Genes (20): ZDHHC5, OTUD7B, YTHDF2, TNRC6A, SMARCAD1, ST18, GLIS2, PGBD5, NR4A2, SCN3B, TNRC6B, PCDHA1, MAP3K9, MBOAT2, NHS, UBE2W, ZCCHC14, TNPO1, GORASP2, TRPV3
Column: NIHMS323367-supplement-9.xls-miRNA_target-X237
Caption: more positive siRNAs (confirmed hits); Green, genes with <2 positive siRNAs. See Supplementary Tables 2–**8**

Genes (21): PHACTR4, SEC24A, TRPV4, ST8SIA5, UBFD1, TP53INP1, LPGAT1, PCDHA10, TRPC1, MAP7, P4HA2, SMARCC1, ZFPM2, GPATCH8, ZCCHC4, OLA1, ZCCHC14, MCC, GXYLT1, TNRC6B, NIPA1
Column: NIHMS323367-supplement-9.xls-miRNA_target-X238
Caption: more positive siRNAs (confirmed hits); Green, genes with <2 positive siRNAs. See Supplementary Tables 2–**8**

Genes (20): USP33, NME7, GMFB, ZFAND3, MCFD2, TP53INP1, OPA1, PHC3, ZMYND11, TUSC2, ZDHHC3, SERTAD2, MAPK1, MIEF1, STK24, PCDHA11, TRAM2, TRPM7, LRIG1, GPN1
Column: NIHMS323367-supplement-9.xls-miRNA_target-X239
Caption: more positive siRNAs (confirmed hits); Green, genes with <2 positive siRNAs. See Supplementary Tables 2–**8**

Genes (21): ZFP36L1, VAV2, TSEN54, SMCR8, M6PR, ZNF217, GNAI2, SYPL1, PCDHA12, TWF1, PHF6, ZFAND5, PABPC4L, ADGRA2, TSC1, TSPAN33, RPRD1A, MAPRE3, NOL4, SRSF1, MED1
Column: NIHMS323367-supplement-9.xls-miRNA_target-X240
Caption: more positive siRNAs (confirmed hits); Green, genes with <2 positive siRNAs. See Supplementary Tables 2–**8**

Genes (22): PAK2, PHLPP2, MED13, TSHZ3, GNAI3, PABPC1, TUSC3, SNN, TACC1, ZFX, NPEPL1, TXNIP, PNISR, PCDHA13, MBNL1, ZNF148, GPR63, MAP3K11, ZNF280C, WASL, LOXL2, UBE2K
Column: NIHMS323367-supplement-9.xls-miRNA_target-X241
Caption: more positive siRNAs (confirmed hits); Green, genes with <2 positive siRNAs. See Supplementary Tables 2–**8**

Genes (21): MEF2D, MAP3K12, GNG10, UBR1, MDFIC, TBC1D12, SCAF11, TTBK2, PHYHIPL, WDR47, UBP1, SNX16, PCDHA2, PALM2AKAP2, ZIC1, PABPC3, NPTN, GRAMD2B, LOXL4, UBE2D2, ZBTB21
Column: NIHMS323367-supplement-9.xls-miRNA_target-X242
Caption: more positive siRNAs (confirmed hits); Green, genes with <2 positive siRNAs. See Supplementary Tables 2–**8**

Genes (21): TTPAL, SNX30, WNT1, MEST, ZMYND8, PLPPR4, PCDHA3, ZNF385A, PAX2, GRB10, MAP3K14, UBE2D3, MDGA2, UBR1, NUS1, GNG2, PEAK1, PIP4K2A, TBX15, UHRF1, PALMD
Column: NIHMS323367-supplement-9.xls-miRNA_target-X243
Caption: more positive siRNAs (confirmed hits); Green, genes with <2 positive siRNAs. See Supplementary Tables 2–**8**

Genes (20): SOST, PANK3, BLTP3A, MAP3K2, UBE2G1, LRP6, GRIN1, ZNF148, MEX3B, MECP2, GPAM, UTRN, PCDHA4, TTYH2, WNT10B, ZNF592, PKD1, OCRL, PDE11A, SGMS1
Column: NIHMS323367-supplement-9.xls-miRNA_target-X244
Caption: more positive siRNAs (confirmed hits); Green, genes with <2 positive siRNAs. See Supplementary Tables 2–**8**

Genes (21): LSM14B, MAP3K3, PDGFB, GPATCH8, MED12L, PKD2, USP22, ARHGAP35, UBA6, SGPP1, WAC, PAK6, YPEL3, TCF20, ZNF652, ZNF281, UPF2, MEX3C, PARG, SOX13, PCDHA5
Column: NIHMS323367-supplement-9.xls-miRNA_target-X245
Caption: more positive siRNAs (confirmed hits); Green, genes with <2 positive siRNAs. See Supplementary Tables 2–**8**

Genes (21): USP37, PKN2, MEX3D, GPD2, TGIF2, ZBTB44, GRM7, MAP3K8, SP8, LTBR, PCDHA6, MEMO1, SH3BGRL2, ZZZ3, PDE7B, UBASH3B, VAMP1, ZNF396, WIPF1, PCDH1, PDIA4
Column: NIHMS323367-supplement-9.xls-miRNA_target-X246
Caption: more positive siRNAs (confirmed hits); Green, genes with <2 positive siRNAs. See Supplementary Tables 2–**8**

Genes (19): UBE2Z, MEOX2, GTPBP1, GPT2, PLAG1, PCSK2, PCDHA7, YBX2, SPATA2, VAPA, USP45, MGA, THTPA, ZNF512, ZBTB8A, PDIK1L, MAFB, SHANK3, MAP3K9
Column: NIHMS323367-supplement-9.xls-miRNA_target-X247
Caption: more positive siRNAs (confirmed hits); Green, genes with <2 positive siRNAs. See Supplementary Tables 2–**8**

Genes (20): USP9X, TMEM132B, MAP7, SHE, HAS2, MEX3D, PDS5B, ZBED4, KMT2C, MAFG, VAPA, ZNF644, SPRYD4, PCDHA8, PCSK6, ZFPM2, PLAGL2, VAV3, PEA15, TAMALIN
Column: NIHMS323367-supplement-9.xls-miRNA_target-X248
Caption: more positive siRNAs (confirmed hits); Green, genes with <2 positive siRNAs. See Supplementary Tables 2–**8**

Genes (20): HCN1, VAV2, MMP16, VPS26B, ZSWIM1, SSH1, ZBTB44, PFKFB2, ZHX3, TMEM163, GRB2, SIPA1L3, PLEKHM1, PCDHAC1, MAP2K4, MAPK4, MIB1, PDE7B, VTI1A, PEX5L
Column: NIHMS323367-supplement-9.xls-miRNA_target-X249
Caption: more positive siRNAs (confirmed hits); Green, genes with <2 positive siRNAs. See Supplementary Tables 2–**8**

Genes (19): SLC10A7, MAP4K4, PCDHAC2, WDR37, HDGF, WDR7, GRID1, PLXNA1, PFKFB3, TMEM25, ZCCHC14, PDGFC, ZNF217, PHACTR2, MAPRE1, MIER1, WAPL, MTF2, ST8SIA1
Column: NIHMS323367-supplement-9.xls-miRNA_target-X250
Caption: more positive siRNAs (confirmed hits); Green, genes with <2 positive siRNAs. See Supplementary Tables 2–**8**

Genes (19): JADE3, MARK4, PGAP1, PGM2L1, PCDHB6, STK40, GRIN3A, XPO1, MAPKBP1, SLC35F3, ZBTB18, ZCCHC3, KMT2A, WRNIP1, HEPHL1, POLK, NSD2, TMEM9B, MTFR1
Column: NIHMS323367-supplement-9.xls-miRNA_target-X251
Caption: more positive siRNAs (confirmed hits); Green, genes with <2 positive siRNAs. See Supplementary Tables 2–**8**

Genes (19): MTUS1, GRSF1, PI15, TARBP2, XPO4, PHF13, PGRMC2, MLLT10, SLC38A4, WIPF1, ZNF618, YAF2, TOX3, MAPRE2, HIGD1A, ZDHHC6, POLQ, MAST3, PCGF2
Column: NIHMS323367-supplement-9.xls-miRNA_target-X252
Caption: more positive siRNAs (confirmed hits); Green, genes with <2 positive siRNAs. See Supplementary Tables 2–**8**

Genes (19): SLC39A11, ZFAND5, GSN, PCSK1, ZNF784, XYLT1, MLLT6, PHF19, MXD3, TPD52, MAT2B, TBX5, WNT5A, HIPK2, PIGA, YES1, POLR3G, MAT1A, PHF14
Column: NIHMS323367-supplement-9.xls-miRNA_target-X253
Caption: more positive siRNAs (confirmed hits); Green, genes with <2 positive siRNAs. See Supplementary Tables 2–**8**

Genes (17): PDAP1, PHF20L1, HMGXB4, SLC39A13, TRAF5, ZNF143, MECP2, MYB, XKR7, GSTK1, YWHAZ, POU6F1, YPEL4, PIGX, JADE1, MAZ, MPPED2
Column: NIHMS323367-supplement-9.xls-miRNA_target-X254
Caption: more positive siRNAs (confirmed hits); Green, genes with <2 positive siRNAs. See Supplementary Tables 2–**8**

Paper: PMC3229641 (part 6 of 6)
